Source: Rummagene, which extracts columns of genes from supplementary tables. Genes are given as human symbols even where the study used another organism, and not in the table's order.

Genes (9): ATP5PF F10 F11 F2 F3 F5 F7 F8 F9
Column: MGG3-12-e2325.nxml--Family
Caption: the polyubiquitin chain from an essential Type I interferon adaptor protein (Park et al., 20**1**)  Summary of variant loci and clinical features observed among individuals with OTUD5 variantsF1F2F3F4F5F69F7F812F9F10F11

Paper: PMC10767676
